Paper: PMC2978930 (part 1 of 3)
Source: Rummagene, which extracts columns of genes from supplementary tables. Genes are given as human symbols even where the study used another organism, and not in the table's order.

Column: additional_file2.ods-946_genes-Gene
Caption: of 946 transcripts were identified as overlapping in more than one study (Fig. 1A, **Additional file 2**)  List of 946 transcripts that were identified as overlapping in more than one of the 42 gene expression signatures analyzed
Genes (930): ABCC5 ABCD3 ABHD14B ABL1 ABLIM1 ACACB ACADSB ACOX2 ACSS2 ACTB ACTG1 ACTG2 ACTL6A ACTN1 ACTR3 ADAM12 ADAM8 ADAM9 ADAMDEC1 ADAMTS1 ADAMTS2 ADCY3 ADCY9 ADGRG1 ADGRG6 ADIRF ADM ADRA2A ADRM1 AGFG1 AGO2 AGR2 AIF1L AIMP2 AKR7A2 ALCAM ALDH4A1 AMFR ANG ANGPTL4 ANLN ANP32E ANXA9 AP2A2 AP2B1 AP2S1 APBB2 APLP2 APOD APP AR ARB2A ARHGDIB ARMCX2 ARNT2 ARPC5 ASAH1 ASF1A ASF1B ASPM ATAD2 ATOSA ATP5F1D ATP6V1B1 ATP6V1G1 ATP9A AURKA AURKB AZGP1 B3GNT5 BAG1 BAG2 BBC3 BBOF1 BBS1 BBS4 BCL2 BCL6 BDH2 BECN1 BHLHE40 BIRC5 BLM BLVRA BRCA1 BRIP1 BST2 BTF3 BTG2 BTG3 BTN3A3 BUB1 BUB1B C1S C1orf198 C1orf21 C2 C3 C3orf18 C4A CA12 CAMK2N1 CAMLG CASP3 CBX3 CCL18 CCN4 CCNA2 CCNB1 CCNB2 CCND1 CCNE1 CCNE2 CCNF CCNG2 CCPG1 CCT4 CCT5 CD2 CD28 CD44 CD46 CD47 CD59 CDC123 CDC20 CDC23 CDC25A CDC25B CDC42BPA CDC45 CDC6 CDCA3 CDCA5 CDCA7 CDCA8 CDH1 CDH11 CDH3 CDK16 CDK2 CDK2AP1 CDK6 CDKN1A CDKN1C CDKN2D CDKN3 CEACAM6 CEBPD CELSR2 CENPA CENPE CENPF CENPM CENPN CENPU CENPW CEP43 CEP55 CES2 CFAP69 CFB CHAD CHEK1 CHI3L1 CHI3L2 CHPT1 CHST3 CHSY1 CIB2 CIRBP CKLF CKS1B CKS2 CLCA2 CLGN CLIC2 CLN5 CLTC CMC2 CNIH4 CNKSR1 CNN3 CNTD1 COL14A1 COL15A1 COL16A1 COL1A2 COL2A1 COL3A1 COL4A2 COL4A6 COL5A2 COL6A1 COL6A3 COL9A3 COPA COPB2 CORO1A COX6C CP CRABP1 CRAT CREBL2 CRIM1 CRY2 CSE1L CSF1 CSRP2 CST3 CTDSPL CTNNA1 CTNND2 CTPS1 CTSC CTSF CTSH CTSK CTSV CTSZ CUL1 CX3CL1 CX3CR1 CXCL1 CXCL10 CXCL14 CXCL9 CXCR4 CYB5A CYBRD1 CYC1 CYP2B6 DACH1 DAP3 DBF4 DCK DCN DCTD DDB1 DDOST DDX39A DEPDC1 DEPDC1B DHCR7 DHFR DHX29 DIAPH3 DKC1 DLGAP5 DNAJC12 DNAJC9 DNALI1 DNASE2 DNM1 DNMT3B DOCK1 DONSON DRAP1 DSC2 DSCC1 DSN1 DTL DTYMK DUSP1 DUSP4 DUSP5 DUSP6 DYNLT1 E2F1 E2F3 E2F8 EBNA1BP2 EBP ECHDC1 ECHDC2 ECI2 ECM1 ECT2 EEF1A2 EEF1E1 EGFR EGR1 EIF3D EIF4EBP1 EIF4G1 EIF5B ELOC EMP1 EMP2 EN1 ENO1 ENPP1 EPAS1 EPHA2 EPHX2 ERBB2 ERBB3 ERBB4 EREG ERRFI1 ESPL1 ESR1 EXO1 EXOSC9 EXT1 EXT2 EZH2 EZR F10 F3 FABP5 FABP7 FADD FADS2 FAM222B FAM234B FAM3C FANCA FANCG FANCI FARSA FBL FBLN1 FBN1 FBP1 FBXO5 FCER1A FCGBP FCGRT FDPS FEN1 FGF18 FGFBP1 FGFR4 FHL2 FKBP1A FLNB FLT1 FMO5 FOS FOSB FOXA1 FOXC1 FOXM1 FRY FUT8 FXR1 FZD7 GABARAPL1 GABBR1 GABRP GALNT1 GALNT10 GAMT GAPDH GART GASK1B GATA3 GATM GBP2 GDI2 GFRA1 GGH GIMAP5 GINS1 GINS2 GLRB GLUD1 GMNN GMPS GNAZ GNG11 GNG12 GNLY GOLGB1 GOLM1 GPI GPSM2 GPX4 GRB7 GSE1 GSN GSTM2 GSTM3 GSTP1 GSTT1 GTF2H2 GTPBP4 GTSE1 GZMB GZMK H1-0 H2AX H2AZ1 H2AZ2 H2BC5 H3-3A H4C2 H4C8 HACD2 HAS2 HCFC1R1 HDAC2 HDGF HELLS HEXIM1 HIPK2 HJURP HLA-C HLA-DMB HLA-DOB HLA-DQB1 HLA-DRB1 HMGA1 HMGB2 HMGB3 HMGCL HMGCS2 HMMR HNMT HNRNPAB HOXB6 HPN HSD17B4 HSPA14 HSPA1B HTATIP2 HTATSF1 ICMT ID1 ID3 ID4 IDI1 IER2 IFI30 IFI44 IFI6 IFIT1 IFITM1 IFITM3 IGBP1 IGF1 IGFBP2 IGFBP4 IGFBP5 IGLL1 IL18 IL2RG IL32 IL6ST ILF2 IMPA2 IMPACT INPP4B INSIG1 IRF7 IRF9 IRS1 ISG20 ITGA6 ITGB2 ITGB5 ITGBL1 ITPR1 ITPR3 JADE2 JPT1 JUN JUNB KAT6A KCTD12 KDELR2 KDELR3 KDM4B KIF11 KIF13B KIF14 KIF15 KIF20A KIF23 KIF2C KIF4A KIFC1 KIT KLHL20 KLHL24 KPNA2 KRT17 KRT23 KRT5 KYNU LAMA2 LAMA3 LAMA5 LAMB1 LAMB2 LAMB3 LAMC2 LAPTM4B LCP1 LDHA LDLRAD4 LGALS1 LGALS9 LIN9 LMNB1 LMNB2 LOXL1 LPGAT1 LRBA LRIG1 LRP2 LRP8 LRRC17 LSM4 LSM7 LST1 LTBP1 LTF LUM LYN MAD2L1 MAGOHB MAN1A1 MAP3K8 MAPRE1 MAPT MARCHF8 MAST4 MBP MCM10 MCM2 MCM3 MCM4 MCM6 MCM7 MED13L MELK MET METRN MFGE8 MGP MIS18A MKI67 MKNK2 MLPH MMP1 MMP11 MMP14 MMP15 MMP23B MMP7 MMP9 MND1 MPHOSPH6 MRPL12 MRPL15 MRPL24 MRPL3 MRPL33 MRPS12 MRPS31 MRPS6 MS4A7 MSMO1 MSN MSX2 MT1X MT2A MTFR2 MTHFD2 MTURN MUC1 MX1 MYB MYBL1 MYBL2 MYCBP MYLIP MYO6 MYOF NASP NAT1 NAV1 NCAPD2 NCAPG2 NCAPH NDC80 NDN NDP NDRG1 NEIL3 NEK2 NFIB NFYC NHERF1 NHP2 NKAIN1 NLRP2 NMB NME1-NME2 NME4 NMI NMU NPNT NPY1R NQO1 NRIP1 NSF NTN4 NUAK2 NUCKS1 NUCLEOLIN NUDT1 NUDT15 NUF2 NUP205 NUP93 NUSAP1 NUTF2 NYNRIN ODF2 OGN OIP5 OMD ORC6 ORMDL2 OXCT1 P4HB PAICS PALM2AKAP2 PARPBP PAXIP1 PBK PBXIP1 PCLAF PCM1 PCNA PDAP1 PDCD10 PDCD4 PDE4DIP PDGFC PDGFD PDGFRA PDHA1 PDIA4 PEBP1 PER2 PFDN2 PFKFB3 PFKP PGK1 PGR PIEZO1 PIGT PIGV PIMREG PIP5K1A PIR PKMYT1 PLAAT1 PLAAT3 PLAAT4 PLAT PLAUR PLEK PLK1 PLK2 PLOD1 PLOD2 PLOD3 PLSCR1 PLXNB1 PMP22 PNKD POLQ POLR2F POLR3E PPIF PPP1CC PPP2R5A PPP2R5C PRAME PRC1 PRDX4 PRIM2 PRKAR2B PRKCI PRR15L PRSS16 PRSS23 PSAT1 PSMA7 PSMB10 PSMB8 PSMD12 PSMD14 PSMD2 PSMD7 PSME2 PTDSS1 PTGER3 PTGS2 PTMA PTP4A2 PTPRC PTPRM PTPRT PTTG1 PURA PYCR1 QDPR QPRT QSOX2 RAB22A RAB31 RAB3A RABEP1 RAD21 RAD51 RAD51AP1 RAD54L RAMP1 RARRES1 RB1CC1 RECQL4 REEP5 REPS2 RERG RFC3 RFC4 RGS5 RHOC RILPL2 RNASE4 RNASEH2A RNF213 RPA3 RPL11 RPL22 RPL3 RPL35A RPL37 RPL4 RPS9 RRM1 RRM2 RTEL1 RUMY1 RUNX1T1 RUNX3 S100A11 S100A8 S100P SACK1D SALL2 SAR1B SAT1 SATB1 SCAF4 SCD SCNN1A SCUBE2 SDC1 SDC2 SDC4 SDF2 SEC16A SELE SELENBP1 SEMA3C SENP3 SERF1A SERPINA3 SERPINB5 SERPINH1 SESN1 SF3B1 SFRP1 SFRP4 SGK3 SH3BGRL SH3D19 SH3YL1 SHC2 SHCBP1 SHMT2 SHROOM3 SIAH2 SLC16A1 SLC25A1 SLC25A25 SLC25A5 SLC35A1 SLC39A6 SLC3A2 SLC40A1 SLC7A5 SLIT2 SLPI SMC4 SMOC2 SMS SNRPA1 SNRPB SNRPC SNRPE SNRPF SNU13 SNX1 SOD2 SORBS2 SOX11 SPAG5 SPARC SPARCL1 SPP1 SQLE SQOR SREBF1 SRM SRP54 SRPK1 SSBP2 ST6GALNAC2 STAM STAT1 STAT5A STC2 STK24 STK32B STK39 STMN1 STXBP1 SULF2 SUSD3 SVEP1 SYNCRIP TACC2 TACC3 TAF1C TAP1 TCEAL1 TFAP2B TFDP1 TFF1 TFF3 TFPI2 TFRC TGFB3 TGFBR2 TGFBR3 THNSL2 TIMELESS TIMM17A TIMP1 TIMP2 TK1 TLE1 TLE3 TMEM101 TMEM25 TMEM74B TMPO TNC TNFAIP2 TNFRSF17 TNFSF12 TNPO1 TOP2A TP53INP1 TPI1 TPT1 TPX2 TRA2B TRIM22 TRIM24 TRIM29 TRIP13 TROAP TSPAN1 TTK TUBA1A TUBA4A TUBB TUBG1 TUSC3 TXN TXNIP TXNRD1 TYMS UBE2C UBE2J1 UBE2L6 UBE2S UBE2T UBE2V2 UCHL1 UCHL5 UHRF1 UNG USO1 VAV3 VCAM1 VGLL1 VRK1 VWF WDHD1 WDR26 WFDC2 WIPI1 WSB2 XBP1 XPA XPOT YIF1A YPEL3 YWHAZ ZBTB20 ZBTB4 ZCCHC24 ZFP36 ZFP36L2 ZMYND11 ZNF367 ZNF713 ZNHIT1 ZWILCH ZWINT

Column: additional_file2.ods-117_genes_GO-Gene
Genes (114): ACADSB AP2A2 ASPM ATAD2 AURKA BBC3 BCL2 BIRC5 BRCA1 BUB1 BUB1B CCNA2 CCNB1 CCNB2 CCNE2 CCT5 CD44 CDC20 CDCA3 CDCA8 CDK2 CDKN3 CENPA CENPE CENPF CENPN CENPU CEP55 CKS1B CKS2 CMC2 CTPS1 CTSV CYBRD1 DDX39A DKC1 DLGAP5 DUSP4 ECT2 ERBB2 ESPL1 ESR1 EZH2 FBP1 FEN1 FOXA1 FOXM1 GATA3 GGH GINS2 GMPS GRB7 GSTM3 GSTP1 GTSE1 H2AZ1 H2AZ2 HJURP HMMR IFITM1 ITGBL1 KIF14 KIF20A KIF23 KIF2C KIFC1 KIT KPNA2 LMNB1 MAD2L1 MCM2 MCM3 MCM6 MELK MKI67 MMP1 MMP7 MUC1 MYBL2 NAT1 NCAPH NDC80 NEK2 NME1-NME2 NUSAP1 PCLAF PCNA PDCD4 PLAAT4 PLK1 PRAME PRC1 PTTG1 RFC4 RNASEH2A RRM2 SCUBE2 SLC39A6 SLPI SOD2 SPAG5 SPARCL1 SQLE STMN1 TFF3 TOP2A TPX2 TRIP13 TTK TYMS UBE2C UBE2S XBP1 ZWINT

Column: bmi-2010-103.nxml--Gene_name
Genes (30): AURKA BIRC5 BUB1 CCNA2 CCNB2 CDC20 CDCA8 CENPA CENPN CEP55 CTPS1 ESR1 EZH2 FOXA1 FOXM1 GATA3 HJURP KIF14 KIF20A KIF2C KIFC1 MAD2L1 MELK PRC1 PTTG1 SOD2 TRIP13 TTK UBE2C XBP1

Column: additional_file1.xls-42_signatures-Li_et_al_2009; additional_file1.xls-42_signatures-Unnamed_1
Caption: derived from 42 breast cancer gene expression profiling studies (from 2002 to 2009) (see **additional file 1**)  42 gene expression signatures selected for analysis and their corresponding list of genes
Genes (14): BAG1 CMC2 CXCR4 ESR1 GSTM3 H4C8 IL18 MELK MMP9 PCNA SCUBE2 SERF1A SPARC VCAM1

Column: additional_file1.xls-42_signatures-Yu_et_al_2008
Genes (65): ADCY9 ADD1 AURKA BIRC5 BUB1B CD44 CDC20 CDCA3 CDCA8 CDK2 CDK5RAP2 CENPA DDX39A EIF3B ELOVL2 ESPL1 EXOSC5 FANCG FICD HEMK1 HJURP HLA-DRB1 HSPH1 IFT140 ITPR1 KEAP1 KIF14 KIF2C KLF4 LITAF MAGED4 MCM2 MICAL2 MKI67 MRPL24 MTF1 MYBL1 MYBL2 NCAPG NCAPH NEIL3 NXF1 PFDN2 PFKFB3 PGR POLA2 PRC1 PTGER3 PUS7 PYCR1 RPS6KA5 RRM2 RRP12 SERBP1 SGK3 SHMT2 SLC19A1 SLC39A4 SPAG5 TADA3 TLE3 TMPRSS3 UBE2C URB2 WDR77

Column: additional_file1.xls-42_signatures-Unnamed_3
Genes (65): ADCY9 ADD1 AURKA BIRC5 BUB1B CD44 CDC20 CDCA3 CDCA8 CDK2 CDK5RAP2 CENPA DDX39A EIF3B ELOVL2 ESPL1 EXOSC5 FANCG FICD HEMK1 HJURP HSPH1 IFT140 IGL ITPR1 KEAP1 KIF14 KIF2C KLF4 LITAF MAGED4 MCM2 MICAL2 MKI67 MRPL24 MTF1 MYBL1 MYBL2 NCAPG NCAPH NEIL3 NXF1 PFDN2 PFKFB3 PGR POLA2 PRC1 PTGER3 PUS7 PYCR1 RPS6KA5 RRM2 RRP12 SERBP1 SGK3 SHMT2 SLC19A1 SLC39A4 SPAG5 TADA3 TLE3 TMPRSS3 UBE2C URB2 WDR77

Column: additional_file1.xls-42_signatures-Finak_et_al_2006
Genes (22): ADM ADRA2A CD247 CD48 CD52 CD8A CXCL14 F2RL2 FAXC FRZB GIMAP5 GZMA ITGBL1 LCP1 OGN PLAAT1 PLEK RAI2 RUNX3 SLC40A1 SPP1 VGLL1

Column: additional_file1.xls-42_signatures-Unnamed_5
Genes (23): ADM ADRA2A CD247 CD48 CD52 CD8A CXCL14 F2RL2 FAXC FRZB GIMAP5 GZMA HOXA10 ITGBL1 LCP1 OGN PLAAT1 PLEK RAI2 RUNX3 SLC40A1 SPP1 VGLL1

Column: additional_file1.xls-42_signatures-Takahashi_et_al_2008; additional_file1.xls-42_signatures-Unnamed_7
Genes (32): ASPM BCL11A BIRC5 C3orf18 CCNB2 CDC45 CDCA8 CENPE CENPF CEP55 FANCI HEXIM1 KIF23 KIF2C LIN9 MAPRE1 MINDY1 MKNK2 MUTYH PKMYT1 PLK1 PRC1 PTP4A2 PTTG1 RILPL2 RPS27L STMN1 SULF2 TICRR TMEM25 UBE2C UBE2T

Column: additional_file1.xls-42_signatures-Bergamaschi_et_al_2008
Genes (266): ADAM10 ADAM11 ADAM12 ADAM15 ADAM17 ADAM19 ADAM2 ADAM20 ADAM22 ADAM23 ADAM28 ADAM29 ADAM33 ADAM7 ADAM8 ADAM9 ADAMDEC1 ADAMTS1 ADAMTS10 ADAMTS12 ADAMTS14 ADAMTS15 ADAMTS18 ADAMTS19 ADAMTS2 ADAMTS20 ADAMTS3 ADAMTS4 ADAMTS5 ADAMTS7 ADAMTS8 ADAMTSL1 ADAMTSL2 ADAMTSL3 ADAMTSL4 ADAMTSL5 ADRM1 APAF1 APP BST1 BST2 CD44 CD47 CEACAM1 CEACAM6 CEACAM7 CEACAM8 CELA1 CELA2A CELA2B CERCAM CERT1 CHL1 CHMP1A CHPF CHST11 CHST13 CHST3 CHSY1 CIB1 CIB2 CIB3 CLMP CLPP CLPX COL12A1 COL13A1 COL14A1 COL15A1 COL16A1 COL18A1 COL1A1 COL1A2 COL21A1 COL25A1 COL2A1 COL3A1 COL4A1 COL4A2 COL4A5 COL4A6 COL5A2 COL5A3 COL6A1 COL6A2 COL6A3 COL7A1 COL8A2 COL9A1 COL9A2 COL9A3 COLQ COMP CORIN CSGALNACT1 CSPG5 CTSB CTSC CTSD CTSE CTSF CTSG CTSH CTSK CTSS CTSV CTSW CTSZ ECM1 ELANE EMILIN1 EMILIN2 ESAM FANK1 FBLN1 FBLN2 FBLN5 FBN1 FBN2 FBN3 FCN1 FLRT3 FSD1 GZMH GZMK HABP2 HAPLN2 HAS2 HAS3 HMMR HPN HSPG2 HTRA3 HYAL1 HYAL2 ICAM1 ICAM2 ICAM3 ICAM4 ICAM5 ILK ILKAP IMMP2L IMPG1 IMPG2 ITGA11 ITGA3 ITGA5 ITGA6 ITGA7 ITGA8 ITGA9 ITGAE ITGAL ITGAM ITGAV ITGB1 ITGB2 ITGB3BP ITGB5 ITGB7 ITGB8 ITGBL1 JAM2 LAMA2 LAMA3 LAMA4 LAMA5 LAMB1 LAMB2 LAMB3 LAMC1 LAMC2 LRFN3 LRFN4 LRFN5 MADCAM1 MARCO MASP1 MATN1 MBTPS1 MCAM MGP MMP1 MMP10 MMP11 MMP13 MMP14 MMP15 MMP16 MMP17 MMP19 MMP2 MMP21 MMP23B MMP24 MMP25 MMP27 MMP3 MMP7 MMP8 MMP9 NMRK2 OPCML P3H1 P4HA1 P4HA2 P4HA3 P4HB PCLO PCOLCE PELO PI15 PI16 PI3 PLOD2 PLOD3 PRG2 PRG3 PRSS12 PRSS16 PRSS21 PRSS22 PRSS23 PSMB8 RCE1 SATB1 SDC2 SDF2 SELE SENP1 SENP3 SENP6 SERPINA10 SERPINA3 SERPINA5 SERPINA6 SERPINA7 SERPINH1 SLPI SMOC2 SPARC SPARCL1 SPINK4 SPINK5 SPINT1 SPINT2 SPOCK2 SPOCK3 SPON2 SPPL2A SRRM1 SRRM2 STAG1 STAG3 STIM1 STIM2 TIMP1 TMPRSS2 TMPRSS4 TNC TNR TNXB VCAM1 VTN VWF

Column: additional_file1.xls-42_signatures-Unnamed_9
Genes (266): ADAM10 ADAM11 ADAM12 ADAM15 ADAM17 ADAM19 ADAM2 ADAM20 ADAM22 ADAM23 ADAM28 ADAM29 ADAM33 ADAM7 ADAM8 ADAM9 ADAMDEC1 ADAMTS1 ADAMTS10 ADAMTS12 ADAMTS14 ADAMTS15 ADAMTS18 ADAMTS19 ADAMTS2 ADAMTS20 ADAMTS3 ADAMTS4 ADAMTS5 ADAMTS7 ADAMTS8 ADAMTSL1 ADAMTSL2 ADAMTSL3 ADAMTSL4 ADAMTSL5 ADRM1 APAF1 APP BST1 BST2 CD44 CD47 CEACAM1 CEACAM6 CEACAM7 CEACAM8 CELA1 CELA2A CELA2B CERCAM CERT1 CHL1 CHMP1A CHPF CHST11 CHST13 CHST3 CHSY1 CIB1 CIB2 CIB3 CLPP CLPX COL12A1 COL13A1 COL14A1 COL15A1 COL16A1 COL18A1 COL1A1 COL1A2 COL21A1 COL25A1 COL2A1 COL3A1 COL4A1 COL4A2 COL4A5 COL4A6 COL5A2 COL5A3 COL6A1 COL6A2 COL6A3 COL7A1 COL8A2 COL9A1 COL9A2 COL9A3 COLQ COMP CORIN CSGALNACT1 CSPG5 CTSB CTSC CTSD CTSE CTSF CTSG CTSH CTSK CTSO CTSS CTSV CTSW CTSZ ECM1 ELANE EMILIN1 EMILIN2 ESAM FANK1 FBLN1 FBLN2 FBLN5 FBN1 FBN2 FBN3 FCN1 FLRT3 FSD1 GZMH GZMK HABP2 HAPLN2 HAS2 HAS3 HMMR HPN HSPG2 HTRA3 HYAL1 HYAL2 ICAM1 ICAM2 ICAM3 ICAM4 ICAM5 ILK ILKAP IMMP2L IMPG1 IMPG2 ITGA11 ITGA3 ITGA5 ITGA6 ITGA7 ITGA8 ITGA9 ITGAE ITGAL ITGAM ITGAV ITGB1 ITGB2 ITGB3BP ITGB5 ITGB7 ITGB8 ITGBL1 JAM2 LAMA2 LAMA3 LAMA4 LAMA5 LAMB1 LAMB2 LAMB3 LAMC1 LAMC2 LRFN3 LRFN4 LRFN5 MADCAM1 MARCO MASP1 MATN1 MBTPS1 MCAM MGP MMP1 MMP10 MMP11 MMP12 MMP13 MMP14 MMP15 MMP16 MMP17 MMP19 MMP2 MMP21 MMP23B MMP24 MMP25 MMP27 MMP28 MMP3 MMP7 MMP8 MMP9 NMRK2 OPCML P3H1 P4HA1 P4HA2 P4HA3 P4HB PCLO PCOLCE PELO PI15 PI16 PI3 PLOD2 PLOD3 PRG2 PRG3 PRSS12 PRSS16 PRSS21 PRSS22 PRSS23 RCE1 SATB1 SDC2 SDF2 SELE SENP1 SENP3 SENP6 SERPINA10 SERPINA3 SERPINA5 SERPINA6 SERPINA7 SERPINH1 SLPI SMOC2 SPARC SPARCL1 SPINK4 SPINK5 SPINT1 SPINT2 SPOCK2 SPOCK3 SPON1 SPON2 SRRM1 SRRM2 STAG1 STAG3 STIM1 STIM2 TIMP1 TMPRSS2 TMPRSS4 TNC TNR VCAM1 VTN VWF

Column: additional_file1.xls-42_signatures-Chanrion_et_al_2008
Genes (33): AASDHPPT ARV1 ASF1B ASPM AUTS2 BTG2 CACNB3 CCNB2 CREBL2 CRIM1 FMO5 ITGB4 ITGBL1 KIF13B LY75 LZTFL1 MARS1 MGAT1 MMP1 NUDT2 PCM1 PER3 PKIB PNRC2 PRC1 RRM2 RUBCN SH3D19 STC2 TK1 TPX2 UBE2C UBE4A

Column: additional_file1.xls-42_signatures-Unnamed_11
Genes (34): AASDHPPT ARV1 ASF1B ASPM AUTS2 BTG2 CACNB3 CCNB2 CREBL2 CRIM1 FCGBP FMO5 ITGB4 ITGBL1 KIF13B LY75 LZTFL1 MGAT1 MMP1 NUDT2 OTUD7B PCM1 PER3 PKIB PNRC2 PRC1 RRM2 RUBCN SH3D19 STC2 TK1 TPX2 UBE2C UBE4A

Column: additional_file1.xls-42_signatures-Lauss_et_al_2008
Genes (365): ABCD3 ABLIM1 ACADSB ACSS2 ACTB ADAMTS1 ADCY3 ADGRG6 ADIRF ADM AGFG1 AGO2 AKAP17A ALDH4A1 AP2A2 AP2B1 APOD APP ARF1 ASPM ATAD2 AURKA AURKB BAZ1B BBC3 BBOF1 BCL2 BCL6 BDH2 BIRC5 BLM BRCA1 BTG2 BUB1 C14orf132 C1S C1orf198 C2 CAD CCN4 CCNA2 CCNB1 CCNB2 CCNC CCND1 CCNE1 CCNE2 CCT4 CCT5 CCT6A CCT7 CD44 CDC20 CDC25A CDC25B CDC42BPA CDC6 CDCA3 CDCA8 CDH1 CDH3 CDK1 CDK16 CDK2 CDKN1A CDKN3 CELSR2 CENPA CENPE CENPF CENPN CENPU CENPX CEP55 CES2 CFAP69 CHI3L1 CIRBP CKAP4 CKS1B CKS2 CMC2 CNKSR1 COL1A2 COL2A1 COL3A1 COL6A1 CP CRABP1 CSE1L CST3 CTPS1 CTSC CTSF CTSL CTSV CX3CR1 CXCL9 CYBRD1 CYP2J2 DCK DEPDC1B DHFR DIAPH3 DLGAP5 DNAJC12 DTL DUSP4 DYNLT1 ECT2 EDN1 EEF1A2 EGFR EIF4A1 EIF4EBP1 ENO1 ERBB2 ERBB3 ERRFI1 ESPL1 ESR1 EXO1 EXT1 EZH2 EZR F10 F2 F3 FABP5 FABP7 FADS2 FAM89B FBP1 FBXO5 FCGRT FEN1 FGFR1 FKBP1A FOXC1 FOXM1 FRY FUT3 FUT8 GABBR1 GASK1B GATA3 GATM GEMIN4 GGH GMPS GNAZ GOLM1 GPSM2 GRB7 GREM1 GSTM3 GTSE1 H2AZ1 H3-3A HACD2 HDAC2 HDGFL3 HIF1A HIPK2 HJURP HMGA1 HMGB3 HMMR HNRNPAB HPN HSPB2 HTATIP2 ID3 IDI1 IER2 IFI30 IFITM1 IGFBP2 IGFBP5 IL32 INSR ITPR3 JUNB KIF11 KIF14 KIF23 KIF2C KIFC1 KIT KPNA2 KRT17 KRT18 KRT5 KRT8 KYNU LAPTM4B LDHA LETMD1 LMNB1 LMNB2 LRP8 LRRC17 MAD2L1 MAP3K8 MAPRE1 MAPRE2 MCM2 MCM3 MCM4 MCM6 MELK MET MKI67 MMP1 MMP23B MMP7 MS4A7 MSMO1 MSN MSX2 MT1X MT2A MTDH MUC1 MYBL2 MYO10 NAT1 NCAPD2 NCAPH NDC80 NDP NDRG1 NECAB3 NFIB NHP2 NME1-NME2 NPRL3 NPY1R NUDT1 NUSAP1 OMD ORC6 OXCT1 PALM2AKAP2 PAXIP1 PBXIP1 PCNA PDAP1 PDIA4 PEX12 PFKP PGAM1 PGK1 PGR PIMREG PIR PLAAT4 PLAUR PLK1 PLOD1 PLOD2 PNP POLQ PPP1R12A PPP2R5C PRAME PRC1 PRLR PSMA7 PSMB7 PSMD14 PSMD2 PTDSS1 PTGS2 PTMA PTPRT PTTG1 QSOX2 RAB6A RACGAP1 RAD21 RFC4 RHOC RLN1 RNASEH2A RNF213 RPS4X RRM2 S100A8 SAT1 SATB1 SCD SCUBE2 SDC1 SEC14L1 SESN1 SFRP4 SHCBP1 SHMT2 SKAP1 SLC16A1 SLC25A1 SLC25A5 SLC35A1 SLC39A6 SLC3A2 SLC7A5 SLPI SMC4 SMS SNRPA1 SNRPB SORBS1 SPARC SQLE SRM SRSF7 STK3 STMN1 SYNCRIP TACC2 TACC3 TAS2R5 TBX19 TCEAL1 TFDP1 TFF3 TFRC TGFB1 TGFB3 TIMP1 TIMP2 TK1 TLE3 TMEM45A TMEM74B TNFAIP2 TOP2A TP53 TP53INP1 TPX2 TRA2B TRIP13 TROAP TSPAN1 TSPAN4 TTLL3 TUBA1A TUBA4A TUBB TUBG1 TXNRD1 UBE2C UBE2S UBR2 VASH1 VEGFA XBP1 YBX1 YIF1A YWHAZ YY1 ZBTB4 ZMYM4 ZNF43

Column: additional_file1.xls-42_signatures-Unnamed_13
Genes (354): ABCD3 ABLIM1 ACADSB ACSS2 ACTB ADAMTS1 ADCY3 ADGRG6 ADIRF ADM AGFG1 AGO2 AKAP17A ALDH4A1 AP2A2 AP2B1 APOD APP ARF1 ARPC4 ASPM ATAD2 AURKA AURKB BAZ1B BBC3 BBOF1 BCL2 BCL6 BDH2 BIRC5 BLM BRCA1 BTG2 BUB1 C14orf132 C1S C1orf198 CAD CCL18 CCN4 CCNA2 CCNB1 CCNB2 CCNC CCND1 CCNE1 CCNE2 CCT4 CCT5 CCT6A CCT7 CD24 CD44 CDC20 CDC25A CDC25B CDC42BPA CDC6 CDCA3 CDCA8 CDH1 CDH3 CDK16 CDK2 CDKN1A CDKN3 CELSR2 CENPA CENPE CENPF CENPN CENPU CEP55 CES2 CFAP69 CHI3L1 CIRBP CKAP4 CKS1B CKS2 CMC2 CNKSR1 COL1A2 COL2A1 COL3A1 COL6A1 CP CRABP1 CSE1L CST3 CTPS1 CTSC CTSF CTSL CTSV CX3CR1 CXCL9 CYBRD1 CYP2J2 DCK DDOST DEPDC1B DHFR DIAPH3 DLGAP5 DNAJC12 DTL DUSP4 DYNLT1 ECT2 EDN1 EEF1A2 EGFR EIF4A1 EIF4EBP1 ENO1 ERBB2 ERBB3 ERRFI1 ESPL1 ESR1 EXO1 EXT1 EZH2 EZR F10 F2 F3 FABP7 FADS2 FAM89B FBP1 FBXO5 FCGRT FEN1 FGFR1 FKBP1A FOXC1 FOXM1 FRY FUT3 FUT8 GASK1B GATA3 GATM GEMIN4 GGH GMPS GNAZ GOLM1 GPSM2 GRB7 GREM1 GSTM3 GTSE1 H2AZ1 H3-3A HACD2 HDAC2 HIF1A HIPK2 HJURP HMGA1 HMGB3 HMMR HNRNPAB HPN HSPB2 HTATIP2 ID3 IDI1 IER2 IFI30 IFITM1 IGFBP2 IGFBP5 IL32 INSR ITPR3 JUNB KIF11 KIF14 KIF23 KIF2C KIT KPNA2 KRT18 KRT5 KYNU LAPTM4B LDHA LETMD1 LMNB1 LMNB2 LRP8 LRRC17 MAD2L1 MAP3K8 MAPRE1 MAPRE2 MCM2 MCM3 MCM4 MCM6 MELK MET MKI67 MMP1 MMP23B MMP7 MRPS6 MS4A7 MSMO1 MSN MSX2 MT1X MT2A MTDH MUC1 MYBL2 MYO10 NAT1 NCAPD2 NCAPH NDC80 NDP NDRG1 NECAB3 NFIB NHP2 NME2 NPRL3 NPY1R NUDT1 NUSAP1 OMD ORC6 OXCT1 PALM2AKAP2 PAXIP1 PBXIP1 PCNA PDAP1 PDIA4 PEX12 PFKP PGAM1 PGK1 PGR PIMREG PIR PLAAT4 PLAUR PLK1 PLOD1 PLOD2 POLQ PPP2R5C PRAME PRC1 PRLR PSMA7 PSMB7 PSMD14 PSMD2 PTDSS1 PTGS2 PTPRT PTTG1 QSOX2 RAB6A RAD21 RFC4 RHOC RLN1 RNASE4 RNASEH2A RNF213 RRM2 S100A8 SAT1 SATB1 SCD SCUBE2 SDC1 SEC14L1 SESN1 SFRP4 SHCBP1 SHMT2 SKAP1 SLC16A1 SLC25A1 SLC25A5 SLC35A1 SLC39A6 SLC3A2 SLPI SMC4 SMS SNRPA1 SNRPB SOD2 SORBS1 SPARC SQLE SRM SRSF7 STK3 STMN1 SYNCRIP TACC2 TACC3 TAS2R5 TBX19 TCEAL1 TFDP2 TFF3 TFRC TGFB1 TGFB3 TIMP1 TIMP2 TK1 TLE3 TMEM45A TMEM74B TNFAIP2 TOP2A TP53 TP53INP1 TPX2 TRA2B TRIP13 TROAP TSPAN1 TSPAN4 TUBA1A TUBA4A TUBG1 UBE2C UBE2S UBR2 VASH1 VEGFA XBP1 YBX1 YIF1A YWHAZ YY1 ZBTB4 ZMYM4 ZNF43

Column: additional_file1.xls-42_signatures-Loi_et_al_2008
Genes (177): ABCA8 ABI3BP ACKR1 ADGRF5 ADGRL4 ADRA2A AKAP12 ANGPTL1 ANK2 ANLN ASPM ATAD2 AURKA AURKB BBOF1 BIRC5 BRIP1 BUB1 BUB1B C3 CCNA2 CCNB1 CCNB2 CCNE2 CDC20 CDC7 CDCA3 CDCA5 CDH5 CDK1 CDKN3 CENPA CENPF CENPK CENPM CENPU CEP55 CHRDL1 CKS2 CNRIP1 COL14A1 COL16A1 COQ6 CSE1L CYBRD1 DBF4 DDX39A DEPDC1 DEPDC1B DLC1 DLGAP5 DOCK8 DSCC1 DTL DUSP1 E2F3 E2F7 EBF1 ECM2 ECT2 EGR1 ELK3 EMCN EPAS1 EZH2 FANCI FEN1 FOS FOSB FOXM1 FRMD6 GINS1 GINS2 GNG11 GNG2 GTSE1 H2AX H2AZ1 HELLS HJURP HMGA1 HMGB2 HMMR IER2 IGF1 IQGAP3 JUN JUNB KCTD12 KIF11 KIF13B KIF14 KIF15 KIF18B KIF20A KIF23 KIF2C KIF4A KNL1 LAMA2 LMNB1 MAD2L1 MCM10 MCM6 MELK MEOX1 MEOX2 MKI67 MMRN2 MND1 MTHFD2 MYBL1 NCAPG NDC80 NDN NEK2 NFATC2 NR4A1 NTN4 NUF2 NUSAP1 OGN PAICS PBK PCLAF PCNA PDGFD PGM5 PLAC9 PLSCR4 PMP22 PRC1 PRICKLE2 PTGER4 PTGS2 PTPN21 PTPRB PTTG1 RACGAP1 RAD51AP1 RBMS3 RECK RMI2 RRM2 RUMY1 RUNX1T1 SACK1D SERPINB9 SGO2 SH3D19 SKP2 SLIT2 SPARCL1 STAMBPL1 STMN1 TBC1D31 TGFBR2 TK1 TMEM25 TMPO TNS1 TOP2A TPX2 TRIP13 TTK TYMS UBE2C UBE2S UBE2T VRK1 VWF ZCCHC24 ZDHHC3 ZFP36 ZNF367 ZNF423 ZWINT

Column: additional_file1.xls-42_signatures-Unnamed_15
Genes (176): ABCA8 ABI3BP ACKR1 ADGRF5 ADGRL4 ADRA2A AKAP12 ANGPTL1 ANK2 ANLN ASPM ATAD2 AURKA AURKB BBOF1 BIRC5 BRIP1 BUB1 BUB1B C3 CCNA2 CCNB1 CCNB2 CCNE2 CDC20 CDC7 CDCA3 CDCA5 CDH5 CDKN3 CENPA CENPF CENPK CENPM CENPU CEP55 CHRDL1 CKS2 CNRIP1 COL14A1 COL16A1 COQ6 CSE1L CYBRD1 DBF4 DDX39A DEPDC1 DEPDC1B DLC1 DLGAP5 DOCK8 DSCC1 DTL DUSP1 E2F3 E2F7 EBF1 ECM2 ECT2 EGR1 ELK3 EMCN EPAS1 EZH2 FANCI FEN1 FOS FOSB FOXM1 FRMD6 GINS1 GINS2 GNG11 GNG2 GTSE1 H2AX H2AZ1 HELLS HJURP HMGA1 HMGB2 HMMR IER2 IGF1 IQGAP3 JUN JUNB KCTD12 KIF11 KIF13B KIF14 KIF15 KIF18B KIF20A KIF23 KIF2C KIF4A KNL1 LAMA2 LMNB1 MAD2L1 MCM10 MCM6 MELK MEOX1 MEOX2 MKI67 MMRN2 MND1 MTHFD2 MYBL1 NCAPG NDC80 NDN NEK2 NFATC2 NR4A1 NTN4 NUF2 NUSAP1 OGN PAICS PBK PCLAF PCNA PDGFD PGM5 PLAC9 PLSCR4 PMP22 PRC1 PRICKLE2 PTGER4 PTGS2 PTPN21 PTPRB PTTG1 RAD51AP1 RASSF5 RBMS3 RECK RMI2 RRM2 RUMY1 RUNX1T1 SACK1D SERPINB9 SGO2 SH3D19 SKP2 SLIT2 SPARCL1 STAMBPL1 STMN1 TBC1D31 TGFBR2 TK1 TMEM25 TMPO TNS1 TOP2A TPX2 TRIP13 TTK TYMS UBE2C UBE2S UBE2T VRK1 VWF ZCCHC24 ZDHHC3 ZFP36 ZNF367 ZNF423 ZWINT

Column: additional_file1.xls-42_signatures-Boersma_et_al_2008; additional_file1.xls-42_signatures-Unnamed_17
Genes (22): AGL CAMK2N1 CREBL2 DCPH1 DHX29 DUSP2 GALC GALNT1 ITGBL1 LAMC2 LGALS8 LUM PGRMC2 RAB2A SEL1L SLC2A10 SPOCK1 STS TSPYL1 TTC3 UBE2J1 UBQLN2

Column: additional_file1.xls-42_signatures-Teschendorff_et_al_2006
Genes (43): ABCC5 ATAD2 BIRC5 BUB1B CCNE2 CDCA8 CDK1 CDKN3 CFDP1 DDX39A DHCR7 E2F1 ELOC ESPL1 EZH2 FUT9 KIF20A KIF23 LMNB1 MACROH2A1 MAD2L1 MELK MYBL2 PCLAF PPARA PRAME PSMD7 PTTG1 RACGAP1 RAD54L SCAF4 SIN3B SLCO1B1 SPAG5 SQLE TFAP2B TGFBR3 TIMELESS UBE2C WSB2 XPOT ZMYND11 ZWINT

Column: additional_file1.xls-42_signatures-Unnamed_19
Genes (42): ABCC5 ATAD2 BIRC5 BUB1B CCNE2 CDCA8 CDKN3 CFDP1 DDX39A DHCR7 E2F1 ELOC ESPL1 EZH2 FUT9 KIF20A KIF23 LMNB1 MACROH2A1 MAD2L1 MELK MYBL2 PCLAF PPARA PRAME PSMD7 PTTG1 RACGAP1 RAD54L SCAF4 SIN3B SLCO1B1 SPAG5 SQLE TFAP2B TGFBR3 TIMELESS UBE2C WSB2 XPOT ZMYND11 ZWINT

Column: additional_file1.xls-42_signatures-Liu_et_al_2007
Genes (175): ABHD14B ACOT13 AGPS AIDA AIMP2 ALG2 ALKBH1 AMMECR1 ANKRD13C APLP2 ARB2A ARPC5 ATIC ATP13A3 ATXN3 BCDIN3D BCL2 BDH2 BEX5 BLTP3A C7orf25 CASP8 CCDC43 CCNY CD59 CDC123 CEBPD CEP350 CHPT1 CIRBP CITED4 CLTC CNIH4 CNOT4 COPB2 CRACR2B CRYBG1 CSNK2A1 CSTF1 CXCL2 CYP4V2 DBR1 DCAF7 DCUN1D4 DESI2 DHRS4L2 DNAJB1 DNAJC13 DNMT3A DPF2 DUSP10 ECHDC2 EIF4E2 ELL2 ELP4 EMP1 ERBB4 ERN1 ETAA1 ETNK1 ETS1 EZR FAM241A FAM53C FDCSP FHIP2A FLNB FSD1L GABARAPL1 GAPDH GNPDA1 GOLGA8A GOPC GORAB GSK3B GTF3C3 GTPBP1 HNMT HS2ST1 HSPA2 ICMT IER5 INTS2 INTS8 IRF9 IRX3 KDELR3 KIAA1217 KLF10 KLHL20 LARS1 LDHA LMBR1 LRP2 LRPAP1 LTF LYPD6B MAFF MAPK14 MAPT MARCHF8 MAST4 METTL2B MGP MLF1 MMP7 MTERF2 MTREX N4BP2L1 NAT10 NDEL1 NEBL NOL8 NSF NUAK2 NUCKS1 NUDT5 NUP37 PAK2 PDE8A PEBP1 PGK1 PILRA PLAA PLP2 PNKD PREPL PRSS16 PSMA5 QNG1 RAB23 RAD23B REEP5 RNF8 RSRP1 SCGN SERTAD1 SFPQ SGK3 SH3BGRL SLC25A25 SLC38A9 SLC44A1 SMG8 SNRNP25 SNRPN SNX6 SORBS2 SPATS2L SPIDR SRP54 SSR1 STAM STC2 STK39 SWAP70 THUMPD3 TMC4 TMED7 TMEM101 TMEM63A TMT1A TOB2 TPD52 TUBB TYW5 UBE2F VOPP1 VTCN1 WEE1 WFDC2 XPR1 ZBTB20 ZDHHC2 ZYG11B

Column: additional_file1.xls-42_signatures-Unnamed_21
Genes (172): ABHD14B ACOT13 AGPS AIDA AIMP2 ALG2 ALKBH1 AMMECR1 ANKRD13C APLP2 ARB2A ARPC5 ATIC ATP13A3 ATXN3 BCDIN3D BCL2 BDH2 BEX5 BLTP3A C7orf25 CASP8 CCDC43 CCNY CD59 CDC123 CEBPD CEP350 CHPT1 CIRBP CITED4 CLTC CNIH4 CNOT4 COPB2 CRACR2B CSNK2A3 CSTF1 CXCL2 CYP4V2 DBR1 DCAF7 DCUN1D4 DESI2 DHRS4L2 DNAJB1 DNAJC13 DNMT3A DPF2 DUSP10 ECHDC2 EIF4E2 ELL2 ELP4 EMP1 ERBB4 ERN1 ETAA1 ETNK1 ETS1 EZR FAM241A FAM53C FDCSP FHIP2A FLNB FSD1L GABARAPL1 GAPDH GNPDA1 GOLGA8A GOPC GORAB GSK3B GTF3C3 GTPBP1 HNMT HS2ST1 HSPA2 ICMT IER5 INTS8 IRF9 IRX3 KDELR3 KIAA1217 KLF10 KLHL20 LARS1 LDHA LMBR1 LRP2 LRPAP1 LTF LYPD6B MAFF MAPK14 MAPT MARCHF8 MAST4 METTL2B MGP MLF1 MMP7 MTERF2 MTREX N4BP2L1 NAT10 NDEL1 NEBL NOL8 NSF NUAK2 NUCKS1 NUDT5 NUP37 PAK2 PDE8A PEBP1 PGK1 PILRA PLAA PLP2 PNKD PREPL PRSS16 PSMA5 QNG1 RAB23 RAD23B REEP5 RNF8 RSRP1 SCGN SCNM1 SERTAD1 SFPQ SGK3 SH3BGRL SLC25A25 SLC38A9 SLC44A1 SMG8 SNRNP25 SNRPN SNX6 SORBS2 SPIDR SRP54 SSR1 STAM STC2 STK39 SWAP70 THUMPD3 TICAM2 TMC4 TMEM101 TMEM63A TMT1A TOB2 TPD52 TYW5 UBE2F VTCN1 WEE1 WFDC2 XPR1 YAE1 ZBTB20 ZDHHC2 ZYG11B

Column: additional_file1.xls-42_signatures-Chanock_et_al_2007; additional_file1.xls-42_signatures-Unnamed_23
Genes (13): CAV1 CDH1 ESR1 FBXW7 FOXA1 FOXC1 FZD7 MYBL2 PIN1 RB1CC1 RERG TP53I3 XBP1

Column: additional_file1.xls-42_signatures-Xu_et_al_2008
Genes (102): ACBD3 ADCY9 AHCYL1 ALPL ANKS1A ANO10 AP2A2 APOL6 ARHGAP15 ASPM AURKA BARX2 CAND1 CBX3 CCNE2 CD28 CDK1 CDKN3 CENPN CENPU CGRRF1 CHMP5 COG8 CREM CRYAA CSF1 CTSZ DBF4 DDX31 DESI1 DHFR DIPK1A DLGAP5 DNAJC16 DSN1 ECHDC3 EEF1E1 EML2 ESPL1 FANCI FKBP1A GEMIN2 GIMAP5 GINS2 HIRA HJURP HSPA1B HTATSF1 IFIT5 INPP5D IPO8 KCTD12 KIF14 KLHL20 LAMP1 LARP1 LARP4B LDLRAD4 MAD2L1 MARCHF8 MELK MEX3D MKI67 MRE11 MRPS31 NEK2 NFYC NOC2L NPAT NUS1 ORC6 PEA15 PIP5K1A PLVAP POLR1G PRC1 PRRC2A PRRG3 PTPN6 RAB3IL1 RACGAP1 RNF208 RPL26L1 RRM2 SCAMP2 SELE SF3B1 SFI1 SHCBP1 SNAI2 SNX2 SRPRA STAT5A STK16 STX4 TFB1M TIMM17A TMPRSS6 TREX1 ZBTB11 ZC3H7B ZCCHC10

Column: additional_file1.xls-42_signatures-Unnamed_25
Genes (99): ACBD3 ADCY9 AHCYL1 ALPL ANKS1A ANO10 AP2A2 APOL6 ARHGAP15 ASPM AURKA BARX2 C22orf39 CAND1 CBX3 CCNE2 CD28 CDKN3 CENPN CENPU CGRRF1 CHMP5 COG8 CREM CRYAA CSF1 CTSZ DBF4 DDX31 DESI1 DHFR DIPK1A DLGAP5 DNAJC16 DSN1 ECHDC3 EEF1E1 EML2 ESPL1 FANCI FKBP1A GIMAP5 GINS2 HJURP HTATSF1 IFIT5 INPP5D IPO8 KCTD12 KIF14 KLHL20 LAMP1 LARP1 LARP4B LDLRAD4 LST1 MAD2L1 MARCHF8 MELK MEX3D MKI67 MRE11 MRPS31 NEK2 NFYC NOC2L NPAT NUS1 ORC6 PEA15 PIP5K1A PLVAP POLR1G PRC1 PRRG3 PTPN6 RAB3IL1 RNF208 RPL26L1 RRM2 SCAMP2 SELE SF3B1 SFI1 SHCBP1 SNAI2 SNX2 SRPRA STAT5A STK16 STX4 TFB1M TIMM17A TMPRSS6 TREX1 TXNIP ZBTB11 ZC3H7B ZCCHC10

Column: additional_file1.xls-42_signatures-Natowicz_et_al_2008
Genes (25): AMFR BBS4 BECN1 BTG3 CA12 CEP43 CTNND2 E2F3 ERBB4 FAM234B GAMT GFRA1 IGFBP4 KDM4B MAPT MED13L MELK METRN NKAIN1 PDGFRA RAMP1 RRM2 SCUBE2 THNSL2 ZNF552

Column: additional_file1.xls-42_signatures-Unnamed_27
Genes (24): AMFR BBS4 BECN1 BTG3 CA12 CEP43 CTNND2 E2F3 ERBB4 FAM234B GAMT GFRA1 IGFBP4 KDM4B MAPT MED13L MELK METRN NKAIN1 PDGFRA RAMP1 RRM2 SCUBE2 THNSL2

Column: additional_file1.xls-42_signatures-Yu_et_al_2007
Genes (233): ABCB6 ACACB ACSS3 ACTR3 ADGRG1 AGO2 AP2A2 APLP1 APPBP2 ARF4 ARF6 ARHGDIB ARHGEF6 ARPC2 ATP2C1 ATP9A AURKA BIRC3 BIRC5 BRCA1 BUB1 BUB1B C3 C7 CCL19 CCL2 CCNA2 CCNB1 CCNB2 CCNF CCNT2 CCR2 CCR6 CCR7 CCT2 CD1E CD27 CD74 CDC20 CDK1 CENPE CENPF CHUK CKS1B CKS2 CLTC COPA CORO1A CR2 CSE1L CUL4B CXCL1 CXCL12 CXCL3 CXCL5 CXCR2 CXCR4 DAP3 DDX41 DNASE2 DOCK1 DUSP4 E2F1 ECI2 EDAR EIF3D EIF3G EIF3J EIF4B ELMO1 ERP29 ESPL1 FADD FANCL FAS FBXO7 FBXW4 FCER1A FEN1 FGF9 FN1 FXR1 FYN GALNS GBP2 GFPT1 GINS2 GMFB GNLY GSTP1 GZMB HCK HDHD3 HFE HLA-B HLA-C HLA-DMA HLA-DPA1 HLA-DQA2 HLA-DRB1 HLA-E HLA-F HLA-G HMMR HTATIP2 IFITM1 IFITM3 IGF1 IL17A IL27RA IL2RG IL6ST INSIG1 JAG2 JAK2 JCHAIN JTB KDELR2 KDELR3 KIF20A KIF2C KLRB1 KPNA2 KPNA6 KRAS LATS1 LPGAT1 LTBR MAD2L1 MAP3K5 MBP MELK MKI67 MRPL24 MRPL9 MTA1 NAP1L1 NCAPG NEIL3 NEK2 NEK7 NFIB NFKB1 NFYC NOL3 NRAS NSD2 NSF NUAK2 ORC6 PABPC4 PAFAH1B1 PDCD4 PDHX PFKFB3 PHLDA2 PIAS3 POLQ PPP1CC PRC1 PRKCB PRKCH PRKD2 PSAT1 PSMA2 PSMA6 PSMB4 PSMB8 PTPRC PTTG1 RAB22A RAB33B RAB3A RAB8A RABIF RAD51AP1 RAD54L RALA RBBP6 RCC1 RDH11 RECQL4 RFC3 RPL11 RPL18 RPL22 RPL24 RPL3 RPL35A RPL4 RPL5 RPS16 RPS19 RPS5 RPS6 RPS6KB1 RPS6KC1 RPS9 RRM2 SCLY SECISBP2L SGK3 SH2D1A SIAH1 SMC1A SMC4 SNU13 SNX4 SRPK1 STAM STAT3 STAT5A STRN3 STX3 SULF1 TAP2 TCL1B TGFB2 TGFBR2 TMED1 TNFRSF11B TNFRSF17 TNPO1 TSPAN3 TTK TXNL1 UBE2I UBE2V2 USO1 USP32 VPS45 WSB2 YWHAQ
